Paper: PMC3766266 (part 49 of 105)
Gene lists read by software from the paper's tables and supplementary files (Rummagene). Names were converted to human gene symbols, whatever the organism studied; row order is not kept.

Column: 1476-4598-12-70-S6.xlsx-c2_all_v3_1_symbols_7ARACNE_FAe-Unnamed_97
Genes (1011): ABAT, ABCB9, ABCC1, ABCC3, ABCD3, ABHD17A, ACO1, ACSL5, ACTA1, ACTA2, ACTG1, ACTN3, ACVR1, ACYP2, ADA, ADAM19, ADAT2, ADCY8, ADGRD2, ADGRF4, ADGRG2, ADORA2B, ADSS1, AFAP1, AHSA1, AK1, AKAP8L, AKIRIN1, AKR1C2, ALDH3A2, ALDOC, ALG5, ALOX15, ALPP, AMPD3, ANG, ANGPT2, ANKRD18B, ANLN, ANO3, ANP32E, ANPEP, ANTXR2, ANXA2R, AP1G2, AP1S2, AP1S3, AP2B1, AP4M1, AP5M1, APIP, APOC2, AQP11, AQP9, AQR, AR, ARF3, ARFRP1, ARHGAP42, ARHGEF2, ARID4B, ARMH3, ARPC2, ARPC5L, ASAP2, ASB2, ASPM, ASRGL1, ATAD2, ATF2, ATF3, ATG9B, ATP2C2, ATP6V1C1, ATP6V1F, AURKA, B3GALT4, B4GALT1, BACE1, BARD1, BASP1, BDH2, BDNF, BLK, BMERB1, BMP4, BORA, BPGM, BRCA2, BRD3OS, BRINP3, BST2, BTG1, BUB1, BUB3, BZW1, C1QB, C1QC, C22orf39, C2CD2, C2CD4B, C3, C4A, C8G, C9orf40, CAB39L, CALCRL, CAMK2B, CAMK4, CARS1, CASP1, CASTOR1, CAV1, CAVIN3, CCDC28A, CCDC71, CCN1, CCNA2, CCND3, CCNO, CCNT1, CCT7, CD14, CD2, CD2AP, CD34, CD47, CD52, CD58, CD74, CD81, CDA, CDAN1, CDH3, CDK4, CDK6, CDKN1A, CDKN1B, CDKN1C, CDKN3, CDO1, CDT1, CEBPA, CEBPB, CELA3A, CELF2, CEMIP2, CENPE, CEP57, CETN2, CGGBP1, CHD2, CHST1, CIART, CIITA, CITED2, CKAP2, CKS1B, CLASP1, CLDN4, CLIC4, CLINT1, CLU, CMC2, CMTM6, CNN3, CNR1, CNTRL, COG5, COIL, COL6A2, COL9A1, COMMD7, CORO6, COX7A2L, CP, CPA3, CPSF1, CRCT1, CREB3L1, CREB3L2, CREBZF, CRIP1, CRISPLD2, CRP, CRYAA, CRYGB, CSDE1, CSE1L, CSNK2A1, CSTA, CTSB, CTSE, CTTN, CUTA, CWC22, CX3CL1, CXCL3, CXCL5, CXCL8, CXCR4, CXCR6, CXXC5, CYB5R3, CYGB, CYP24A1, CYP27A1, DAB2, DALRD3, DCAF5, DDC, DDOST, DDX31, DENND4A, DENND5A, DEPDC5, DHFR, DHRS3, DICER1, DIPK1A, DKK3, DLAT, DMC1, DMRTA2, DMTF1, DNAJB1, DNALI1, DNM2, DNMT1, DONSON, DPT, DPYSL3, DSC2, DSCAM, DTD2, DTL, DUSP2, DYNC1H1, DYRK2, DZIP3, ECH1, ECM1, ECPAS, EDEM2, EEF1D, EFEMP2, EFNB3, EFR3B, EFTUD2, EGR1, EIF1, EIF2S2, EIF3J, EIF3K, EIF4E, ELL, ELOVL6, ELP2, EMD, EML3, ENDOG, ENGASE, ENO3, EPB41L1, ERAP1, ERP44, ESAM, ETFBKMT, ETV6, EVA1C, EVC, EXOC4, EZH2, F12, FABP1, FABP3, FADD, FARP2, FBLIM1, FBP1, FCMR, FCN1, FDXACB1, FETUB, FGF12, FGF13, FGF18, FGF2, FGF9, FGFR1, FGFR1OP2, FH, FJX1, FLOT1, FLT4, FOXI2, FOXS1, FRK, FRMD4B, FSHR, FUBP1, FUT8, FYN, FZD10, FZD8, GABARAPL1, GABPB1, GABRG3, GAGE8, GALNT2, GAN, GANAB, GAPDH, GAS1, GATA3, GBP2, GBP3, GCNT3, GEMIN5, GFER, GFI1, GFOD1, GFRA1, GGH, GGT7, GINS4, GIT1, GJA1, GLRX, GM2A, GNAI3, GNG7, GNG8, GOLIM4, GP1BB, GP9, GPATCH2, GPC3, GPD1, GPER1, GPRC5B, GRAMD4, GRIA2, GRIK5, GRIN1, GSN, GSTM1, GSTM3, GSTO1, GTF2H4, GTF3C4, GULP1, GYG1, H2AC25, H2BC11, H2BC15, H3C12, H3C2, H3C8, H4C1, HARS1, HAS2, HCFC1, HDAC7, HEG1, HELLS, HES1, HES4, HGF, HLA-C, HLA-DPA1, HLA-DRB3, HM13, HMGCL, HMGN1, HMGXB4, HMMR, HNRNPR, HOOK2, HOXA11, HOXB1, HP, HPGD, HPS3, HS6ST2, HSCB, HSPA1B, HSPA5, HTR2B, HTRA3, HYAL1, IARS1, ID1, IFI16, IFI44L, IFIT2, IFITM3, IFNA14, IFRD1, IGFBP4, IGFBP7, IGSF3, IL13RA1, IL17A, IL1B, IL1R2, IL24, IMPA2, ING2, INHBE, INS, INTS7, IQGAP2, IQGAP3, IRAG1, ITGA2, ITGAV, ITGB3, ITGB7, ITPR3, ITPRID2, IVD, JADE1, JAK1, JCAD, KALRN, KATNA1, KBTBD6, KCMF1, KCND3, KCNJ2, KCP, KCTD3, KCTD8, KDM3A, KIF11, KIF26B, KIF5C, KIR2DS4, KIT, KLK13, KLK9, KRT18, KRT24, KRT5, KRT80, KRTAP13-1, KRTAP21-1, KRTAP8-1, LAGE3, LAIR1, LAMA1, LAMC2, LAMTOR5, LANCL1, LARS2, LASP1, LBX1, LCN2, LCP2, LDHB, LDLR, LDLRAD4, LEPROTL1, LGALS4, LIG1, LIG3, LMO4, LMO7, LMTK3, LPIN1, LRRC17, LRRC58, LRRK1, LSM4, LXN, LYST, LYZ, MAD2L1, MAFF, MAGEA10, MAGI1, MAGI3, MAN1A1, MAN2A2, MAP2K2, MAP3K14, MAP3K6, MAP4K4, MAPK3, MAPK7, MAPK8, MAPK8IP3, MARCKSL1, MAST4, MASTL, MAU2, MAX, MBNL1, MCAM, MCM2, MCM3, MCM4, MDFI, MDH1, MED14, MED7, MEF2C, MFAP5, MFSD2A, MGAT2, MGAT4A, MIB1, MICALL2, MIOS, MLF2, MME, MMP10, MMP12, MMP3, MNAT1, MPHOSPH9, MPZL2, MROH7, MRPL13, MRPL41, MRPS21, MRS2, MS4A3, MSH2, MSI2, MT-ND5, MT1F, MXD1, MXRA5, MYC, MYH10, MYH11, MYH6, MYL9, MYLK, MYO1C, MYO9B, NASP, NAV2, NBN, NCOA7, NCS1, NDN, NDRG1, NDST1, NDUFA7, NDUFS7, NEBL, NECAB2, NECTIN4, NEDD9, NEMF, NEMP1, NENF, NES, NETO2, NEURL1, NFAT5, NFATC1, NFE2, NFKBIE, NFKBIZ, NIBAN1, NID1, NID2, NLRP9, NME3, NME7, NOL4, NOP16, NPHS1, NQO1, NR2C1, NR2F1, NR2F2, NRDC, NSDHL, NSF, NTRK1, NUDCD2, NUDT7, NUDT8, NUP43, OAS2, OAT, OAZ2, OBP2A, OGA, OGG1, OGN, OMD, OPN3, OPRD1, OR14C36, OR2M5, OR4K14, OR5B17, OR5K4, OSER1, OSR1, OXCT1, P3H2, P4HA2, PACRG, PAH, PAK5, PAPSS2, PARP3, PCDHB11, PCDHGC4, PCF11, PCNX1, PCP4, PCSK2, PCSK7, PCYT2, PDE4DIP, PDIA2, PDIA4, PDK2, PDK4, PDLIM5, PDRG1, PDZK1IP1, PECAM1, PEG3, PEX1, PEX6, PFDN1, PFDN6, PGK1, PGM2L1, PGM3, PGR, PGRMC1, PGRMC2, PHF1, PHLDA1, PIAS3, PIGT, PIK3CA, PIK3R1, PIM1, PIP4P2, PITX2, PKIB, PKN1, PKNOX1, PLA2G4A, PLAAT1, PLAU, PLCB2, PLCB4, PLD1, PLD4, PLIN2, PLOD2, PLPP1, PLXNB1, PMEPA1, PNRC1, POLE2, POLR2L, PPARD, PPIF, PPM1H, PPP1R14B, PPP1R16B, PPP1R1B, PPP1R3C, PPP1R7, PPP2CA, PRDX2, PRDX4, PRELID3B, PRKCB, PRKCZ, PRKD1, PRKD3, PRKX, PRMT6, PRPF19, PRR11, PRRX1, PRUNE2, PSEN1, PSMA2, PSMA5, PSMA7, PSMB1, PSMB2, PSMB9, PSMC1, PSMC5, PSMD11, PSME3, PSMF1, PSMG2, PTGER2, PTGER3, PTGES, PTGIR, PTGS2, PTK2, PTMA, PTOV1, PTPN1, PTPN12, PTPN14, PTX3, PURB, PVR, PXMP2, PYCR1, RAB33A, RAB3B, RAB44, RABGGTA, RAC2, RAD51AP1, RAD51C, RAD51D, RAD54L, RALGDS, RALYL, RAN, RAPGEF4, RARRES1, RBBP4, RBM10, RBM22, RBM34, RC3H2, RDH10, RECQL, REPIN1, RERG, REV1, RFC4, RFC5, RFLNB, RGL1, RGMB, RHBDF2, RHBG, RIDA, RLIM, RMI2, RNF11, RNF14, RNH1, RPA2, RPH3A, RPL13, RPL36A, RPN1, RPRD2, RPS15, RPS20, RPS6KA4, RPS6KA5, RRAS, RSPH9, RTF2, RUBCN, RUBCNL, RUMY2, RUNDC3A, RWDD1, RXFP4, RXRA, RYBP, S100A10, S100A13, S100A3, SAMD5, SAPCD2, SARDH, SASH3, SCD, SCNN1A, SDHA, SEC22B, SEC24C, SEC61B, SEMA3A, SEMA5A, SERPINA3, SERPINB9, SERPINH1, SGCB, SGK3, SH3BP4, SH3GL3, SHB, SHFL, SHISA2, SHMT1, SHOC2, SIPA1L3, SIRPA, SIVA1, SKP2, SLBP, SLC10A1, SLC12A8, SLC16A4, SLC16A8, SLC19A2, SLC1A5, SLC20A2, SLC25A14, SLC25A17, SLC26A4, SLC27A2, SLC2A10, SLC2A12, SLC30A6, SLC33A1, SLC38A2, SLC43A3, SLC5A7, SLC7A11, SLC7A5, SLC9A5, SLPI, SMARCA1, SMARCD2, SMC2, SMOX, SNAP25, SNRNP27, SNRNP70, SNRPB2, SNRPG, SNW1, SOCS1, SOCS3, SOS1, SP140L, SPCS3, SPEM1, SPINK4, SPINT2, SPTAN1, SPTLC2, SRC, SRF, SRPK1, SRSF4, SRSF5, SRSF6, SRSF7, SRSF8, SRSF9, SSC4D, ST6GALNAC4, ST8SIA2, STAG3, STAT5B, STING1, STK35, STMN1, STT3A, SULT1C2, SUN2, SUPT16H, SURF1, SVEP1, SYCN, SYNE4, SYNJ1, SYNPO, SYPL1, TAGLN, TARS1, TARS3, TBC1D7, TBX2, TBX22, TC2N, TCF4, TCTN1, TDG, TEX2, TFPI, TFRC, TGIF1, TGM2, THOC2, THOC7, TIMM9, TIMP3, TJP1, TLR2, TLR4, TM4SF18, TM9SF2, TM9SF4, TMCC3, TMED10, TMEM102, TMEM108, TMEM125, TMEM143, TMEM158, TMEM190, TMEM45B, TMEM59L, TMSB4Y, TNFAIP3, TNFRSF10D, TNFRSF12A, TNFRSF19, TNFRSF25, TNNC2, TNNI3, TNRC6B, TOP1, TOP2A, TOPBP1, TP53, TP53AIP1, TP53BP1, TPD52, TPM4, TPT1, TRAM1, TREML1, TREX2, TRIL, TRIM14, TRIM16, TRNAU1AP, TROAP, TSC2, TSGA13, TSN, TSPAN15, TSPAN18, TSPAN7, TSPO2, TTC27, TTF2, TUBA1A, TUBA1B, TUBA1C, TUBB, TUBB4B, TUBG2, TXNIP, UBE2A, UBE2E3, UBE2J1, UBL5, UBXN2B, UBXN7, UGT2B28, UNC5C, UNC5CL, UQCC1, USP25, USP45, USP6NL, USP8, UTP4, VAMP3, VAMP4, VAMP7, VBP1, VCL, VDAC2, VDR, VEGFA, VIPAS39, VPS41, WASHC4, WDFY1, WDR83OS, WEE1, WWTR1, XCR1, YAF2, YWHAB, YWHAG, ZBTB20, ZDHHC6, ZEB2, ZFAND2A, ZFAND5, ZFAND6, ZFHX3, ZFY, ZKSCAN1, ZMYM4, ZMYND11, ZNF253, ZNF267, ZNF473, ZNF580, ZNF582, ZNF711, ZNF750, ZWILCH, ZYX

Column: 1476-4598-12-70-S6.xlsx-c2_all_v3_1_symbols_7ARACNE_FAe-Unnamed_98
Genes (1013): A2M, ABCA4, ABCB4, ABCD3, ABCG1, ABHD6, ABITRAM, ABRACL, ABTB3, ACADL, ACKR1, ACKR5, ACY1, ADAM2, ADAM23, ADAMTS1, ADAMTS4, ADAMTS6, ADAMTS8, ADCY3, ADCY6, ADCY9, ADD3, ADGRA2, ADGRG6, ADORA1, AEBP1, AFF1, AGRN, AIF1L, AIG1, AK2, AK3, AKAP1, AKAP13, AKAP17A, AKR1B1, ALCAM, ALDH1A3, AMACR, AMOTL2, AMPD3, AMPH, ANAPC11, ANKDD1A, ANKRD16, ANO1, ANP32E, ANTXR1, AP1M1, AP1M2, APAF1, APLN, APP, APPL2, AQP1, ARHGAP11A, ARHGEF12, ARHGEF26, ARHGEF6, ARL4A, ARL6, ARMC9, ARSD, ASB11, ASCL1, ATG12, ATP10D, ATP13A3, ATP1A2, ATP1A3, ATP2A2, ATP5F1C, ATP6V1H, ATXN10, AVPI1, AVPR1A, B3GNT7, B4GALT6, BAG2, BBLN, BCAS1, BCKDK, BCL11B, BCL2L15, BCR, BLNK, BLOC1S6, BMP1, BMP2, BNIP3, BRAF, BRCA1, BRPF3, BRWD1, BTG3, BTN2A1, BUB1, BZW2, C10orf67, C11orf87, C1QTNF3, C1S, C1orf54, C2CD5, C6orf120, CABLES1, CACNG4, CACTIN, CALHM6, CAMSAP1, CANX, CAP2, CASK, CASP6, CASP8AP2, CASP9, CBLC, CBS, CBX4, CBX5, CCDC51, CCDC71, CCDC88A, CCL25, CCNA2, CCND1, CCND2, CCNT2, CD163L1, CD24, CD28, CD2AP, CD302, CD34, CD36, CD3G, CD47, CD48, CD55, CD74, CD79A, CDADC1, CDC42EP1, CDC7, CDCA3, CDCA4, CDCA7, CDH3, CDK13, CDK19, CDK2, CDK4, CDKN1C, CDKN2D, CEBPB, CELSR1, CEMIP2, CEP68, CES3, CFD, CHAD, CHD9, CHMP2B, CHODL, CHPT1, CHRM4, CHSY3, CITED1, CKAP2, CKB, CKMT1A, CKMT2, CLDN1, CLDN12, CLDN3, CLIP1, CLMB, CLU, CMC2, CNBP, CNGB3, CNKSR3, CNOT3, COA3, COL1A1, COL1A2, COL24A1, COL4A2, COL4A3, COL4A5, COL5A1, COL8A1, COQ8A, CORO1C, COTL1, COX5A, COX8A, CPEB4, CPQ, CPSF2, CPT1A, CPZ, CRADD, CREB3L2, CRIP1, CRK, CRP, CSF1R, CSNK1D, CSPG5, CST3, CTBP2, CTPS1, CTSH, CTSL, CTSV, CTTN, CUL1, CUTC, CUX1, CWC25, CWH43, CX3CL1, CXCL12, CXCL2, CXCL8, CXXC5, CYP20A1, CYP2J2, CYP2R1, CYSLTR1, DAB2, DCN, DCTN1, DDAH1, DDIT4, DDOST, DDX5, DHRS3, DHRS7, DNAI2, DNAJA1, DNAJC1, DNAJC2, DNAJC9, DNER, DOCK4, DOK4, DOP1A, DRC3, DRP2, DTL, DUSP4, DUSP7, DVL2, E2F1, E2F5, E2F8, ECT2, EGR1, EHF, EIF3B, EIF3M, EIF4E2, EIF5A, EIF5A2, ELL2, ELMO1, ELOF1, EMB, EMC1, EMC10, EMC6, ENAH, ENG, ENOPH1, EOGT, EPAS1, EPCAM, EPHB1, EPHX3, EPN3, EPS15, ERAP1, ERBB4, ERCC1, ERCC2, EREG, ERG, ETFA, EXO1, EZR, FABP6, FAF2, FAHD2A, FAM114A1, FAM117A, FAM169A, FAP, FARP2, FASN, FBP2, FBXO33, FERMT2, FEZ2, FGF17, FGF9, FHL2, FHOD1, FOSL1, FOXD1, FRRS1L, FSHB, FUCA1, FXR1, FYN, FZD1, FZD5, G0S2, G2E3, G3BP2, GAA, GABARAPL2, GABRP, GADD45B, GADD45G, GALC, GALNT7, GAS2L3, GAS6, GAST, GCDH, GCNT1, GCNT4, GDNF, GEM, GFER, GGA1, GGA3, GGCX, GJB2, GJB3, GJB4, GLRX, GLS2, GLYAT, GMCL1, GMPR, GNB4, GNG10, GNPDA1, GNS, GOT1, GPR180, GPR35, GRB2, GREB1, GRHPR, GRIN2A, GRK3, GRM5, GRP, GSR, GSTA3, GSTM1, H2AC6, H2AX, H2BC14, H3C10, H3C11, H4C1, HADH, HAUS2, HBB, HDAC1, HDAC6, HECA, HEMK1, HENMT1, HES5, HEXA, HGD, HGF, HGS, HIC2, HK1, HLA-DMB, HLA-DRA, HLA-F, HMG20B, HMGA1, HMGB2, HMGN3, HMOX1, HNRNPH1, HOMER1, HOXB3, HOXC6, HRAS, HSD17B4, HSP90AB1, HTR2C, ICAM2, ID3, IDH1, IDH2, IFI16, IFI27, IFI30, IFI44, IFI6, IFIT1, IFIT2, IFNA16, IGF2R, IGSF3, IKBKB, IL10RB, IL13, IL16, IL1R1, IL21R, IL24, IL6, IL6ST, IMMT, IMPACT, INAVA, INHA, INSIG1, INSIG2, INSYN2A, IQGAP1, IRF5, IRS2, IRX5, ITGA9, ITGB2, IVD, IVNS1ABP, JAK1, JUP, KCNH2, KCNJ3, KCNK6, KCNQ2, KDELR2, KDSR, KIF11, KIF5B, KIRREL2, KISS1, KLB, KLF2, KLF5, KLF6, KLHL24, KLHL41, KMT2A, KRT23, KRT32, L1CAM, LAMA4, LCP1, LDHB, LDLR, LDLRAP1, LEPROTL1, LGALS2, LHPP, LIMK1, LIN28B, LIPC, LMF2, LMNB2, LOXL2, LPAR1, LPAR6, LPCAT3, LRRC17, LRRC36, LRRFIP2, LST1, LTB4R, LTN1, LXN, LY6E, LY6K, LYN, LYRM9, LYZ, MACROD1, MAD2L2, MAN2A2, MAP2K4, MAP2K5, MAP3K6, MAP7, MAPK8IP1, MAPKAP1, MARCHF1, MARCO, MASP1, MATN2, MBP, MCM2, MCM8, MDC1, MED14, MED20, MED28, MFAP1, MFAP3L, MFGE8, MGAT4A, MGP, MIDN, MKI67, MLLT11, MMD, MME, MMP2, MMP28, MMP8, MNS1, MNT, MPC2, MPDZ, MPPED2, MRPL3, MRPS12, MRPS16, MSH2, MSH6, MSN, MT1F, MTMR2, MTMR7, MTREX, MVP, MX1, MXD3, MXRA7, MYB, MYBBP1A, MYBL2, MYC, MYH1, MYH6, MYL9, MYO10, MYO18A, MYO1B, MYO6, MYO9A, NAA30, NABP1, NAGPA, NASP, NBEAL1, NCLN, NDEL1, NDUFA1, NDUFA10, NDUFA7, NDUFA8, NDUFS3, NEB, NEK3, NEK9, NFATC2, NFIA, NFIB, NFIC, NFIL3, NFYA, NHERF2, NIBAN1, NIF3L1, NNMT, NNT, NOG, NOTCH1, NPBWR1, NR1D2, NR1H3, NR4A2, NRIP1, NTRK2, NUDT1, NUDT11, NUDT21, NUF2, NUMB, NUP133, NUP54, NUP85, NUP98, NUPR1, NUTF2, OAS3, OAT, OGT, OLFML2A, OPLAH, OPRK1, OR1L6, OR2M3, OR2T1, OR2T34, OR5A2, ORC1, ORC5, ORM1, OSBPL1A, OVGP1, P2RY2, P3H2, PALLD, PALMD, PAPSS2, PAQR4, PARD3, PARP3, PCBD1, PCBP2, PCDH12, PCDHB14, PCF11, PCNX2, PDCD4, PDE7A, PDK3, PDLIM1, PDPK1, PEX11A, PF4, PGAM1, PGK1, PHF20, PI4K2B, PIGF, PIGQ, PIK3CB, PIK3IP1, PIK3R2, PLA2G2A, PLAC1, PLAC8, PLEK, PLK1, PLK4, PLP2, PM20D2, PMP22, PNOC, PNRC1, POLA1, POLD4, POLE2, POLR2F, POLR2H, POLR3K, POMK, POU4F1, PPARGC1B, PPIG, PPL, PPP1R13B, PPP1R9B, PPP2CA, PPP2R1A, PPP2R1B, PPP2R2D, PPP2R3B, PPP6R1, PRB1, PRDM1, PRDM4, PRIM1, PRIM2, PRKAR2A, PRLR, PRMT2IP, PROM1, PRPF38B, PRPF4, PRRC1, PRRT1, PRRX1, PSD4, PSMA6, PSMB10, PSMB2, PSMB3, PSMB7, PSMB8, PSMC2, PSMC4, PSMD12, PSMD13, PSMD6, PSMG1, PTGFR, PTGR3, PTH, PTPN12, PTPN2, PTPRC, PTPRH, PXDN, PXK, PXYLP1, PYCR1, PYGB, QDPR, R3HDM4, RAB13, RAB39B, RAB3GAP1, RAB43, RAB9A, RAD51B, RALY, RAMP2, RAMP3, RAP1A, RARS1, RASA4, RAVER1, RBBP6, RBFOX1, RBFOX2, RBL1, RBM42, RCAN1, RCC1, RCOR1, RECQL5, RELB, RELT, REPS2, RER1, REST, RGL1, RGS2, RHOA, RHOU, RIGI, RIOK3, RNASE1, RND3, RNF139, RNF145, RNF43, RNF44, RNMT, ROMO1, RPL28, RPL30, RPL41, RPLP0, RPN2, RPRM, RPS15A, RPS18, RPS21, RPS29, RPS7, RRM2, RRP1B, RRS1, RTKN, S100A4, S100A6, S100P, S100PBP, SAA1, SCN9A, SCRIB, SDHAF2, SEC11A, SEMA3A, SEPHS2, SEPTIN11, SEPTIN8, SERINC1, SERPINA3, SERPINA5, SESN2, SETDB1, SFI1, SFRP1, SGCD, SGSM3, SH2B3, SHOC2, SIGLEC1, SIGLEC6, SIPA1L1, SIT1, SIX3, SLC15A3, SLC15A4, SLC25A21, SLC25A40, SLC25A45, SLC2A1, SLC2A4, SLC2A6, SLC35D2, SLC35D3, SLC39A3, SLC4A4, SLC6A20, SLC6A5, SLC7A11, SLCO2B1, SLCO5A1, SLIT3, SLITRK6, SLK, SMARCAL1, SMC2, SMYD5, SNAP25, SNCA, SNRNP200, SNX10, SNX11, SOD2, SORD, SOS1, SP3, SPAG5, SPATS2L, SPCS2, SPCS3, SPG11, SPIN4, SRSF6, SRSF7, SSH2, SSR2, SSTR4, SSU72, SSX4B, STAB2, STAP1, STARD10, STARD13, STARD4, STARD7, STAT1, STAT3, STK17B, STK39, STMP1, STX11, STX12, STX16, SULT1A1, SUN2, SUPT7L, SUSD4, SYNGR3, TACSTD2, TAF10, TAF2, TAF3, TAL2, TAMALIN, TANC1, TANC2, TAX1BP3, TBC1D15, TBC1D7, TBC1D8, TBCB, TBL2, TBX18, TCEA3, TCERG1, TCF4, TCIM, TCL1A, TCOF1, TEAD1, TEAD2, TFAP2C, TGFB1, TGIF2, TGM2, THOC2, THRSP, TIMP3, TKTL1, TLE1, TLR3, TM2D3, TM4SF1, TM4SF4, TM7SF3, TMBIM6, TMEM147, TMEM14C, TMEM158, TMEM163, TMEM176B, TMEM201, TMEM204, TMEM263, TMEM45A, TMEM59, TMSB10, TMSB15A, TMX2, TMX4, TNFAIP3, TNFRSF11B, TNFRSF12A, TNFSF10, TNNC1, TNNT1, TNS3, TNXB, TOLLIP, TOP2A, TOR1B, TP53BP1, TPD52, TPP2, TPPP, TPRKB, TRIM21, TRIM26, TRIM47, TRIM63, TRIP13, TRMT2B, TRMT9B, TROAP, TRPM4, TSC1, TSC22D3, TSKU, TSPYL1, TTC39A, TTC7B, TUBB, TUBB4A, TUSC2, TWIST1, TXN2, TXNIP, TXNRD1, U2AF1, UAP1, UBA52, UBC, UBE2S, UBFD1, UBIAD1, UBL3, UBQLN4, UBXN4, UGT1A8, UGT2B15, ULBP2, UNC5C, UQCRC1, UQCRHL, USH1C, USP13, USP20, USP9Y, VAV1, VDAC1, VPS13B, VPS28, VRK2, VSIR, VSNL1, WDR6, WNK1, WNT11, WWTR1, XBP1, XPOT, YES1, YKT6, YPEL5, YRDC, YWHAB, YWHAH, ZBTB14, ZBTB35, ZBTB43, ZCCHC2, ZCCHC24, ZFP36, ZMIZ2, ZNF101, ZNF138, ZNF177, ZNF219, ZNF302, ZNF354A, ZNF358, ZNF366, ZNF428, ZNF875

Column: 1476-4598-12-70-S6.xlsx-c2_all_v3_1_symbols_7ARACNE_FAe-Unnamed_99
Genes (1006): AAK1, ABCA6, ABCE1, ABHD12, ACAA2, ACACB, ACAP1, ACKR1, ACLY, ACOT7, ACOX1, ACSL1, ACTB, ADA, ADAM12, ADAMTS1, ADCY6, ADCY8, ADIPOR2, ADK, ADM, AFG2B, AIF1L, AKR1A1, AKT1S1, ALCAM, ALK, ANAPC13, ANK3, ANKFY1, ANKLE2, ANKRD18A, ANKRD37, ANKS1A, ANKS6, ANKZF1, ANTXR2, ANXA7, AP1G1, AP5S1, APIP, APOA4, APP, AREG, ARF6, ARHGAP15, ARHGAP19, ARHGAP21, ARHGAP4, ARHGDIB, ARL2, ARMC10, ARMH4, ARPC1A, ARPC1B, ARPC2, ARRB1, ARRDC1, ART3, ASB5, ASCL2, ASNS, ASPHD2, ASPM, ASPSCR1, ATAD2, ATF2, ATF3, ATF5, ATP1A1, ATP1B1, ATP5MF, ATP5PD, ATP6V0D2, B3GALT6, B4GALT6, BAAT, BAD, BAG5, BCAM, BCAT1, BCL6, BCLAF1, BCOR, BDH2, BET1L, BGN, BID, BIN3, BIRC3, BMS1, BRD1, BRIX1, BRWD1, BSPRY, BTG1, BTG2, BTN2A2, BUB1B, BUD13, BUD23, BZW1, C1GALT1C1, C1QL1, C1QTNF5, C20orf141, CA12, CA2, CA4, CADM1, CALCRL, CALM1, CALML5, CALU, CAMSAP1, CAP2, CAPG, CAPN6, CAPN9, CASK, CASP3, CASP8, CAST, CBX6, CCAR1, CCDC71L, CCDC9B, CCL2, CCL26, CCNA1, CCNA2, CCNB2, CCND1, CCND3, CCNG1, CCNG2, CCPG1, CCR2, CCR5, CD2AP, CD36, CD37, CD44, CD58, CD69, CD79B, CDA, CDC42EP1, CDC42EP3, CDC42SE2, CDC45, CDCP1, CDK4, CDKN3, CDT1, CEBPB, CENPF, CEP104, CEP43, CEP55, CES2, CES4A, CFB, CHAD, CHD7, CHI3L1, CHRAC1, CHRNB1, CIT, CKMT2, CKS2, CLCN3, CLDN1, CLDN11, CLEC11A, CLEC14A, CLIC4, CLIP4, CLOCK, CLTA, CNKSR3, COG4, COL1A1, COL3A1, COL6A3, COLEC12, COPE, COPS3, COPS8, COQ9, CORO1C, CORO2A, COX17, COX5B, CP, CPNE4, CPPED1, CPSF4, CPSF7, CPVL, CRABP1, CRABP2, CREB3, CREBL2, CRK, CRTAM, CRYBA4, CRYM, CSAG2, CSE1L, CSF2RA, CSNK1A1, CTDP1, CTNNA1, CTNND2, CTTNBP2, CTTNBP2NL, CUEDC2, CUL1, CUTA, CXCL12, CXCL14, CXCL6, CXCL8, CYP1A1, CYP1A2, CYP26A1, CYP39A1, CYRIA, CYS1, CYSTM1, DAB2IP, DACT3, DAZAP1, DCK, DCP1A, DCT, DCTN2, DDB2, DDX50, DEAF1, DENND2D, DEPDC1, DEPDC5, DEPDC7, DHX15, DHX36, DHX8, DIAPH3, DKC1, DLAT, DLGAP5, DMAC2, DMBX1, DMWD, DNA2, DNAI7, DNAJB1, DPYSL3, DPYSL4, DROSHA, DTL, DUOXA2, DUSP14, DYNC1H1, E2F8, ECE1, ECHS1, EDIL3, EDN1, EEF1A2, EEF1E1, EFNA1, EIF3H, EIF4EBP1, EIF5, ELMO3, ELOB, ELOVL6, EMB, ENPP2, EPOP, EPOR, EPRS1, ERBB3, EREG, ETS2, EVA1A, EXO1, EXOC2, EXOSC5, EXTL1, FADS2, FAM162A, FAM234A, FASN, FBP2, FBXW9, FDFT1, FERMT1, FGF13, FGF18, FGFR2, FKBP3, FNDC3A, FNTB, FOSL2, FOXD2, FRMD4B, FRZB, FUT8, FYN, FZD5, FZR1, GAB2, GABBR2, GABRR1, GADD45A, GADD45B, GADD45G, GALK1, GALNT7, GAS6, GBA2, GBP1, GCA, GCH1, GFPT1, GGPS1, GIMAP5, GJA1, GJB2, GK, GLRX, GLUL, GMNN, GMPR, GNB4, GNG11, GNG13, GOSR2, GPC1, GPR4, GPRC5C, GPS2, GPX2, GRB2, GRIA2, GRIN2B, GRK2, GSN, GSTM1, GTF2E1, H2AX, H2BC5, H3C2, H3C6, H4C4, HACD4, HACL2, HAUS1, HCAR3, HECTD4, HELZ, HERC5, HES1, HHLA1, HIC1, HJURP, HLA-DMA, HLA-DMB, HLA-DQA1, HLA-DRB1, HLA-DRB4, HLA-E, HMGA2, HMGCL, HMGN5, HNRNPA3, HOXA10, HOXA9, HP1BP3, HRAS, HSF2, HSPA1A, HSPA4, HSPA4L, HSPA9, HSPD1, HSPE1, HSPG2, HSPH1, HTR1A, HTR2B, IAPP, ID2, IDH2, IDH3A, IDH3B, IDI1, IDS, IER5, IFI27, IFI30, IFIT1, IFITM3, IFNA17, IFNA4, IFT20, IGFBP7, IGHMBP2, IKZF1, IL18, IL18RAP, IL1A, IL33R, IL4R, IMPA1, IMPDH2, IPO13, IPO4, IQCK, IQSEC1, IRF4, ITGA9, ITPR1, JMJD1C, JUNB, JUND, KANK1, KANK2, KATNB1, KCNAB3, KCNC1, KCNC4, KCNH3, KCNJ4, KCNQ2, KCNS2, KCTD15, KDM1B, KDM5A, KHSRP, KIF11, KIF14, KIF23, KIF5C, KIR2DS3, KL, KLC1, KLK11, KLK5, KMT2C, KMT5B, KNG1, KPNA2, KPNA3, KREMEN1, KRT12, KRT18, KRT4, KRT6B, LACTB, LAMA3, LAMA4, LAMB2, LAP3, LAPTM4B, LAPTM5, LARGE1, LCN2, LEP, LGALS3BP, LGI1, LHB, LIG1, LIN52, LIN9, LIPC, LLGL2, LMAN2, LMNB1, LMTK3, LONP1, LOX, LRP8, LRRC19, LRRC49, LRRN3, LSM3, LTBR, LUZP1, LY6D, LYL1, LYN, LYPD1, LZTFL1, MACO1, MAD2L1, MAFF, MAFG, MAFK, MAGEE1, MAMDC2, MAN2A2, MAOA, MAP3K1, MAP6, MAPK8, MAPKAP1, MAPKAPK2, MAT2B, MATN2, MAVS, MBTD1, MCCC2, MCM3, MCM5, MCUR1, MDK, MDM2, ME3, MECR, MED14, METTL5, MFAP1, MFSD6, MGST2, MICAL1, MIER3, MIOS, MIS18BP1, MLLT3, MMP1, MMP13, MMP8, MN1, MPHOSPH9, MRNIP, MRPL49, MRPS31, MSH6, MSL1, MSX2, MT1F, MTHFD2, MTHFD2L, MTIF2, MX1, MYB, MYBL1, MYD88, MYO10, MYO15B, MYOM1, NADSYN1, NCAPG2, NCK1, NCK2, NCOR1, NDN, NDNF, NDRG4, NDUFA8, NDUFS4, NELFA, NEMP1, NETO2, NF2, NFIL3, NFKBIA, NFKBIE, NISCH, NLRP3, NME1, NOL4, NOL8, NOP10, NOS3, NPBWR2, NPR2, NRBF2, NREP, NRL, NRP1, NRP2, NSD2, NSUN2, NT5DC2, NTAN1, NTN5, NUCKS1, NUTF2, OAZ3, OGT, OMG, OPRK1, OPRL1, OR10H1, OR2T10, OR2T12, OR4K5, OR4L1, OR51E2, OR5A1, ORC5, OVOL1, OXR1, OXSR1, P2RY2, PALM2AKAP2, PAMR1, PAPPA2, PARM1, PAX8, PBRM1, PBX1, PCDH7, PCDHA3, PCGF5, PCMT1, PDCD10, PDCD5, PDE1C, PDE4B, PDGFRA, PDGFRB, PDIA5, PDK4, PDP1, PEBP1, PELI1, PFN2, PGK1, PGLYRP1, PGM3, PHF19, PHLDA1, PHLDA2, PHOSPHO2, PHTF2, PIAS3, PIEZO2, PIK3CD, PIK3CG, PIK3R3, PIMREG, PIP5K1A, PITPNC1, PITPNM3, PKD2L2, PLAAT2, PLAU, PLCE1, PLEKHM3, PLK2, PLSCR1, PLVAP, PMEPA1, PMP22, PMS1, PNISR, PNO1, POLI, POLQ, POLR1B, POLR1C, POLR1D, POLR1F, POLR1H, POLR2D, PPFIBP1, PPIL2, PPM1D, PPP1R13B, PPP1R14A, PPP1R16A, PPP2R5C, PRDM4, PRELID3B, PREP, PRF1, PRIM1, PROK2, PRP4K, PRPS1, PRSS12, PRUNE2, PSEN1, PSMA1, PSMA2, PSMA7, PSMB3, PSMC1, PSMC3, PSMC6, PSMD11, PSMD13, PSMD3, PSMD7, PSME4, PSTPIP1, PTGER3, PTGFR, PTGIS, PTGS2, PTHLH, PTPN1, PTPN22, PUF60, PUM3, PUS7L, PXDC1, QKI, QPRT, QRFP, RAC3, RAD1, RAD51, RAD51AP1, RAF1, RAI14, RALGPS2, RANGAP1, RANGRF, RAP1A, RAP2B, RARRES2, RASGRF1, RBL2, RBM24, RBM38, RBM4B, RBPJL, RBPMS, RBSN, RCC1L, RCN2, REEP3, RELN, REPS2, RFC4, RGL2, RGS11, RGS18, RGS4, RHOC, RIMS3, RNASE1, RNASE3, RNASEH2A, RNASEH2B, RNF130, RNF182, RNGTT, RPAP3, RPL10, RPL28, RPL36A, RPL9, RPLP1, RPS16, RPS2, RPS23, RPS24, RPS27L, RPS4X, RRAD, RRAGD, RRM1, RRP1, RRP1B, RTN1, RUNX1, RXRA, S100A10, S100A3, S100A4, SAMSN1, SAT1, SATB1, SAXO6, SCCPDH, SCG3, SCG5, SCN7A, SCNN1A, SCP2, SDHA, SEC14L5, SEC23A, SEC61G, SEC62, SELE, SELENBP1, SEPTIN10, SERINC3, SERPINB6, SERPINB7, SERPINH1, SETD6, SFTPB, SGO2, SH3BGRL, SH3PXD2B, SHE, SIDT2, SIRT3, SIX3, SKIL, SKP1, SLC11A2, SLC15A2, SLC15A3, SLC16A2, SLC25A12, SLC25A3, SLC25A31, SLC28A2, SLC2A14, SLC2A2, SLC2A3, SLC30A1, SLC31A2, SLC35B1, SLC35G2, SLC39A6, SLC39A7, SLC39A9, SLC3A2, SLC4A4, SLC6A15, SLC9A5, SLC9D1, SLCO1C1, SLITRK6, SLU7, SMAD3, SMCHD1, SMG7, SMG8, SNAI1, SNRNP70, SOCS2, SON, SORBS1, SORBS2, SORCS3, SOX11, SOX13, SOX3, SOX4, SP4, SP6, SPCS3, SPIN4, SPRR1A, SPSB2, SPTLC2, SQLE, SRGAP2, SRP9, SRRM1, SRSF2, SRSF7, SRSF8, SSBP3, STAT1, STAT3, STC2, STIM1, STIM2, STX5, SULT1C2, SUSD2, SVIP, SYCP2, TAF9, TAGAP, TALDO1, TBL3, TCAF1, TESK1, TFCP2L1, TGDS, TGFB2, TGFB3, TIA1, TICRR, TIMM8A, TJP1, TLCD4, TLE2, TLR2, TLR4, TLX2, TM4SF4, TM6SF1, TMEM127, TMEM135, TMEM141, TMEM154, TMEM200A, TMEM222, TMEM234, TMEM37, TMEM40, TMEM43, TMEM45A, TMEM74, TMPO, TMSB10, TMT1A, TMTC4, TNFAIP2, TNFAIP3, TNFSF10, TNP2, TNS4, TOP1, TP53TG3, TPD52L1, TPP1, TPR, TRAPPC5, TRIB2, TRIM2, TRIM5, TRIP10, TRPS1, TSN, TSPOAP1, TSPYL5, TTC9, TTR, TUBB, TUBB2A, TUBB2B, TUBG1, TUBGCP2, TXN, TXNIP, TYMP, UBC, UBE2L6, UBE2R2, UBE2S, UCN, UGT1A7, UGT1A9, UIMC1, UNC5CL, UQCR11, USP2, USP48, UTP6, VASP, VCAM1, VDR, VEGFA, VEGFC, VHL, VOPP1, VPS37D, VPS41, VPS50, VPS54, VPS8, VWA3A, WASL, WDR41, WHR1, WNT5A, WRNIP1, WWP1, XKR9, YPEL3, YPEL5, ZBBX, ZBTB1, ZC3H12C, ZC3HAV1, ZDHHC17, ZFAND1, ZFHX3, ZFP2, ZFPM1, ZFR, ZMYM2, ZMYM6, ZNF148, ZNF184, ZNF239, ZNF280D, ZNF343, ZNF367, ZNF500, ZNF503, ZNF600, ZNF83, ZNF91, ZNRF2, ZNRF3, ZWINT, ZYX, ZZZ3

Column: 1476-4598-12-70-S6.xlsx-c2_all_v3_1_symbols_7ARACNE_FAe-Unnamed_100
Genes (993): AADAT, ABAT, ABCA8, ABCC4, ABHD16B, ACACB, ACAP1, ACAT2, ACE, ACIN1, ACSF3, ACSL3, ACTG2, ACTR3, ACYP1, ADAMDEC1, ADAMTS5, ADAMTSL3, ADAMTSL4, ADCY2, ADGRE3, ADGRG1, ADH6, ADORA2B, ADRA2A, ADSS1, AGPAT4, AGRN, AK7, AKAP12, ALDH1L2, ALDOA, ALG10, ALS2CL, AMBRA1, AMPH, ANAPC2, ANK1, ANKRD10, ANP32E, ANTXR2, ANXA1, ANXA4, AP2B1, APC, APP, AQP1, ARCN1, ARHGAP18, ARHGAP9, ARHGEF2, ARID4A, ARL8B, ARMCX2, ARMCX3, ARPC1B, ARRB2, ASB6, ATF3, ATG5, ATP11A, ATP2B1, ATP5ME, ATP5MF, ATP6V0A1, ATP6V0C, ATP6V0E2, ATP6V1C2, AUTS2, B4GALT5, BAD, BAIAP2, BAIAP3, BCL10, BCL2A1, BCL2L11, BEND7, BFAR, BGN, BICC1, BMI1, BMPR2, BRCA1, BRD4, BRD9, BTF3, BTG1, BTG2, BUB1B, C1QA, C1QL1, CA12, CABYR, CACNA2D1, CADM2, CALCOCO1, CALM1, CALM2, CALR, CALU, CAPZB, CASP10, CASP2, CASP3, CASP8AP2, CASP9, CASZ1, CBLN2, CBX3, CCL2, CCN5, CCNA2, CCND1, CCNF, CCNG1, CCNH, CCNI, CCNL2, CCR10, CCRL2, CCSER2, CCT5, CD274, CD276, CD3D, CD44, CD5, CDC14A, CDC14B, CDC20B, CDC40, CDC50B, CDC6, CDCA3, CDCA7L, CDH1, CDH23, CDH5, CDK1, CDKN1A, CDKN1C, CDKN2B, CDKN2C, CDO1, CEACAM8, CEBPA, CEND1, CENPE, CERS6, CFLAR, CGA, CGRRF1, CH25H, CHAF1A, CHCHD5, CHD2, CHD4, CHN1, CHST11, CHST2, CIPC, CISD1, CISH, CIT, CITED2, CLDN7, CLEC10A, CLEC11A, CLIC1, CLK2, CMTM3, CNIH1, CNTN2, CNTROB, COL17A1, COL18A1, COL21A1, COL3A1, COL5A1, COMT, COPB2, CORT, COX6A1, COX6B1, COX7C, CPB2, CPD, CPEB3, CPEB4, CPT2, CPXM1, CRBN, CRH, CSE1L, CSF1, CSF3R, CSRNP2, CSTB, CTBS, CTNNA2, CTPS1, CTSB, CTSF, CTSK, CTSO, CTSV, CTSZ, CUL3, CXCL6, CXCR1, CXCR3, CYBB, CYP1B1, CYP51A1, CYSRT1, DAP, DBN1, DCAF15, DCT, DCUN1D4, DDR2, DDX18, DDX20, DDX21, DDX41, DECR1, DEPDC1, DET1, DHX9, DIXDC1, DLGAP5, DMAP1, DNAAF4, DNAH9, DNAJB1, DNAJB2, DNM1, DNPH1, DOCK2, DOHH, DOK4, DPYD, DSP, DSTN, DTD1, DTL, DTX3, DUSP19, E2F8, EBI3, EEF1A2, EHD2, EIF4EBP2, EIF4G1, ELAC1, ELANE, ELAVL2, ELF5, EMC7, EML4, EMP1, ENAH, EP300, EPCAM, EPS8, EPS8L2, ERBB3, EREG, ESAM, ETF1, ETFBKMT, ETV6, EVL, EXOC3, EXOC7, EXOC8, EXOSC3, EXPH5, EXTL2, F2RL3, FAM107B, FAM174B, FAM25C, FANCC, FANCD2OS, FANCI, FARSA, FAS, FBN2, FBXL3, FBXO25, FCER2, FCGR1A, FCN1, FECH, FEN1, FERMT2, FEZ2, FGB, FGF17, FGF2, FGFR1, FGFR1OP2, FGL2, FHL3, FKBP10, FKBP1A, FLOT2, FN1, FOSL2, FOXH1, FUBP1, FUCA1, FURIN, FXR1, FZD2, FZD3, FZD5, GABRB3, GALNT3, GAPDH, GAS2L3, GBE1, GCM1, GEMIN4, GFI1, GJB1, GJB2, GJB6, GK3, GLDC, GLG1, GLIPR1, GLOD4, GLT1D1, GLUD1, GLUL, GMNN, GNGT1, GNRHR, GOLGA4, GOLGB1, GOT1, GPC3, GPC4, GPD2, GPI, GPR162, GPR18, GPR65, GPR68, GPRC5B, GPSM1, GPX3, GRB2, GREM1, GRHL3, GSK3B, GSN, GSPT1, GSTK1, GSTO1, H2AZ1, H3-7, H3C3, H4C1, H4C11, H4C12, H4C6, HACL2, HAUS8, HBB, HBS1L, HCCS, HDAC11, HEBP2, HELZ, HERC4, HGD, HHEX, HHIP, HIGD2A, HIPK2, HK2, HLA-A, HLA-C, HLA-DQA1, HMGA2, HMGB2, HMMR, HOMER1, HOXA4, HOXA5, HOXB13, HOXC11, HP, HSD17B10, HSD17B7, HSPA14, HSPA8, HTR4, HTRA2, ICAM5, ID1, ID2, IDH1, IDH3A, IDUA, IER3IP1, IFI16, IFI35, IFIT5, IFNA10, IFNA21, IFNG, IFNGR2, IFT140, IFT38, IFT57, IGSF3, IKBKG, IL11, IL19, IL1A, IL1B, IL4R, IL6, IL6R, IL7R, ILDR1, INCENP, IP6K2, IQGAP2, IRF2, ISG15, ITGA1, ITGA3, ITGB4, ITIH5, ITLN1, ITM2C, ITPR2, ITSN1, JUNB, KCNAB1, KCNJ2, KCNJ5, KCNK1, KCNK7, KCNQ3, KDELR1, KHSRP, KIAA0930, KIF20A, KIF22, KIF2C, KIF9, KIFC3, KLC1, KNSTRN, KNTC1, KPNB1, KRT19, KRT7, KRT8, KYNU, L1TD1, LAIR2, LAMA2, LAMP1, LBP, LCAT, LCN2, LDHA, LEF1, LGALS8, LHFPL2, LHX2, LIG1, LIG3, LILRB4, LIMS1, LMO2, LMO7, LMTK3, LPAR6, LRP1, LRP12, LRRC31, LSM1, LSP1, LUC7L3, MACO1, MAD1L1, MAFB, MAFF, MAN2A1, MAP3K12, MAP3K8, MAP4K3, MAP4K4, MAPK3, MAST4, MBNL2, MBOAT4, MCM4, MCM8, MDFIC, MDH1, ME1, ME2, ME3, MED13, MED13L, MEF2C, MEGF6, MEIS1, MELK, MET, METTL3, MEX3C, MFGE8, MIF, MITF, MKNK2, MLH1, MMP1, MOS, MOXD1, MPO, MPP1, MPP3, MR1, MRE11, MRPL11, MRPL13, MRPL17, MRPL4, MRPL41, MSH6, MSI2, MSRB3, MYB, MYCBP2, MYL11, MYL9, MYLK, MYO5B, MZB1, NAA38, NAE1, NAMPT, NAP1L3, NAPSA, NARF, NASP, NAT2, NCAPD2, NCKAP1L, NCOR2, NDRG1, NDRG2, NDRG4, NDST1, NDUFAF4, NDUFB10, NDUFB3, NDUFB6, NDUFV2, NEGR1, NEK3, NFKBIA, NFYC, NHLH2, NICOL1, NLGN1, NMNAT2, NMRK1, NMT2, NOCT, NOP10, NOVA1, NOX1, NPNT, NPR1, NPSR1, NPTXR, NR1D1, NR1H3, NR5A2, NRARP, NRAS, NRCAM, NRTN, NSUN6, NT5E, NUDT7, OAZ1, OCA2, OCLN, OGT, OLR1, OPRM1, OR14C36, OR2M3, OR2T4, OR4D6, ORC2, OST4, OVOL2, OXCT1, OXSR1, P3H2, PA2G4, PABPN1, PADI2, PAEP, PAFAH1B1, PAICS, PAK1, PAK4, PANK4, PARD6B, PARD6G, PBX3, PBX4, PBXIP1, PCCA, PCDH9, PCLO, PCYT1A, PDE8A, PDGFD, PDGFRA, PDIA4, PDIA6, PDXDC1, PERP, PEX1, PFKL, PFN2, PHF6, PHLDB2, PICALM, PIEZO1, PIGA, PIK3CG, PIMREG, PIP4K2B, PIP5K1A, PITPNM1, PKD1, PKP2, PLA2G2C, PLAG1, PLAUR, PLBD1, PLCB2, PLCB4, PLCXD1, PLEKHA8, PLEKHG4B, PLEKHM3, PLK2, PLK3, PLOD2, PLPP1, PMEL, PNO1, POF1B, POLE, POLE3, POLR3K, POSTN, PPARA, PPARGC1B, PPFIA4, PPIF, PPM1A, PPM1D, PPP1CC, PPP1R3A, PPP2R2A, PPP2R5A, PPP3CA, PRAG1, PRC1, PREPL, PRKCI, PRLR, PRNP, PRRT1, PSD, PSMA3, PSMB1, PSMB4, PSMC2, PSMC4, PSME4, PTEN, PTGES2, PTGS2, PTH1R, PTP4A1, PTPN21, PTPN22, PTPRE, PTPRM, PYM1, QDPR, QKI, RAB22A, RAB27A, RAB35, RABGAP1L, RABGGTB, RAD51, RAI14, RASGRP2, RASL12, RASSF4, RBFOX2, RBM26, RBM39, RBM42, RBMX, RBPJ, RBSN, RCC1, RECK, REL, RELN, RETREG3, RFC4, RFC5, RFXANK, RGCC, RGL1, RGS16, RHBDD3, RHOBTB1, RIN3, RIOX2, RNASE2, RNASEH2A, RNF2, RNF44, RNFT2, RNH1, RNPC3, ROCK2, RPL10, RPL13A, RPL18, RPL35A, RPL37A, RPL3L, RPLP2, RPN1, RPP25, RPRM, RPS17, RPS18, RPS20, RPS21, RPS24, RPS3, RPS6KA2, RPS6KB2, RPS6KC1, RRAS, RRAS2, RRM2B, RRP1B, RRP9, RTEL1, RUNX3, RXFP1, RYR1, S100A8, S100A9, S1PR1, SAC3D1, SAE1, SAT1, SAV1, SCAF1, SCHIP1, SCLT1, SCML2, SDCBP, SDHB, SEC24B, SEMA5A, SEMA7A, SEPTIN1, SESN1, SETD7, SF1, SF3B4, SFRP2, SH2B3, SH2D1A, SH3GL1, SH3TC2, SHD, SHE, SIGMAR1, SIPA1L1, SIX1, SKP2, SLC15A4, SLC16A1, SLC16A3, SLC16A5, SLC1A5, SLC20A1, SLC22A23, SLC24A2, SLC25A41, SLC27A4, SLC29A1, SLC29A2, SLC2A1, SLC35G2, SLC38A2, SLC43A2, SLC5A11, SLC5A6, SLC5A7, SLC61A1, SLC7A10, SLCO5A1, SLK, SMAD2, SMARCA5, SMARCD3, SMNDC1, SNRNP25, SNRPN, SOCS3, SOWAHC, SOX15, SOX2, SOX21, SOX4, SOX5, SPINDOC, SPRED1, SRSF11, ST3GAL6, STAM, STARD7, STAT3, STAT4, STAT5A, STC1, STRN3, STX17, SUSD3, SVEP1, SVIL, SYK, SYT1, SYT16, SYTL1, TAB3, TADA2A, TAF6L, TAGLN, TARDBP, TCAF2, TCEAL1, TCF7, TCF7L1, TEAD1, TENT5C, TERF2IP, TERT, TET2, TEX15, TFAP2C, TFIP11, TFPI, TFRC, TGDS, TGFB1I1, TGFBRAP1, TGOLN2, THOC2, THUMPD1, TIAM2, TIE1, TIMP1, TK2, TLN2, TLR2, TLR5, TM7SF2, TMEM106B, TMEM131L, TMEM144, TMEM259, TMEM51, TMEM97, TMT1A, TNF, TNFAIP6, TNFRSF10B, TNFSF12, TNIK, TNK2, TNS3, TOE1, TP53INP1, TPI1, TPM2, TPR, TPSB2, TRADD, TRAF5, TRAF6, TREX1, TRIB1, TRIM68, TRIP13, TRPC6, TRPV4, TSC22D1, TSC22D3, TSG101, TSNARE1, TSNAXIP1, TUBA1A, TUBB8, TULP4, TUSC2, TXNDC9, TYROBP, UBA2, UBA52, UBE2E1, UBE2S, UBE2T, UBFD1, UBR5, UCK2, UGT1A6, UNC119, UNC5C, UNKL, UPF3B, UQCR11, USP3, USP39, USP8, VAMP1, VARS2, VAT1, VPS13A, VPS29, VTN, VWA1, WAC, WASHC4, WASHC5, WDHD1, WDR36, WDTC1, WIPF2, WSB2, WWC3, XPO1, XRCC5, YBX1, YWHAZ, ZBTB38, ZBTB40, ZBTB43, ZC2HC1A, ZC3H6, ZCCHC24, ZFTRAF1, ZMYND15, ZNF165, ZNF185, ZNF273, ZNF600, ZNF658, ZNF738, ZNFX1, ZSWIM8, ZWILCH
